Paper: PMC11977743
Gene lists read by software from the paper's tables and supplementary files (Rummagene). Names were converted to human gene symbols, whatever the organism studied; row order is not kept.

Column: bs9-7-e00226-s001.xlsx-Table_S1_PV_key_genes_list-gene
Genes (143): ERCC1, GLRX2, MRFAP1L1, CD14, TYROBP, MAD1L1, BLVRB, LCN2, APOBEC3B, ORM1, KCTD12, SOS1, CPVL, STOM, RHAG, MMP8, S100P, GZMH, TFRC, TXNIP, PPP1CB, DDX3X, LEPR, MANSC1, ARL6IP1, TWSG1, CPNE3, TCEA1, PRG2, FGL2, ITGAM, ARG1, CHIT1, DEF6, NMU, PLXNC1, DCLRE1A, NIF3L1, PPIP5K2, MYL4, DNAJB9, OLFM4, PNP, TIMP3, BPI, IDH1, HP, CLEC4E, AHSP, PHGDH, HSPH1, IFI30, GZMB, HSPA1B, CKAP4, KBTBD2, LTF, MYC, CEACAM8, DEFA4, ATF1, RAB31, NCF2, PLBD1, S100A8, MINPP1, HBD, SLPI, FYB1, TRANK1, CAST, SERPINA1, GPR65, TRIB1, EPB42, G0S2, PITPNB, ALOX5, FHL2, AASDHPPT, AREG, S100A12, AIRIM, IFIT2, CDC42EP3, BCL2A1, MMP9, HBB, FBXO9, FCGR3B, WIPI1, ELOVL6, DPY19L4, ARHGEF18, TNFAIP8, C3AR1, JUNB, LGALS3, FPR2, EXTL2, TMED7, TNFAIP3, FCER1A, HSPA5, NPDC1, HSPA1A, ELF1, SNAP23, RETN, CEACAM6, QPCT, CLIP2, CAMP, TUBB2A, MAFB, TCN1, VNN2, DCK, TUBB1, PTX3, S100A9, YES1, CD164, FCGR2A, LTBP1, FGR, UGCG, TOR1AIP1, IFITM1, S100A11, SELP, MNDA, FLNB, CHI3L1, ANXA3, TNFAIP6, CST7, FCN1, CRISP3, CCL5, TM9SF2, HELLS, OSBPL8

Column: bs9-7-e00226-s004.xlsx-Table_S2_AML_key_genes_list-gene
Genes (221): XKR8, IRS2, AHR, GLRX, EEF1A2, NUAK2, SPATA20, CYP4F3, KAT2B, GATA1, TIMP1, CSF3R, RASGRP3, TLR4, TAS2R10, HEG1, XK, IRF8, TUBB6, NFKBIA, ISG20, FOXO1, CKAP4, CSGALNACT1, ANKRD28, NINJ2, P2RY13, DEPTOR, SFXN3, BLVRB, HBG2, MGAM, SMYD3, ASF1B, CPVL, FLOT1, CXCR2, PIK3CD, SIRPA, ARSD, SLC7A5, GGT5, VNN2, TGFBR3, MCUB, PILRA, CD99, DDIT3, TEP1, GPR65, SLC16A7, MYH10, REC8, MS4A6A, FFAR2, SELL, CD180, UBASH3A, SLC25A4, CDA, ADGRA2, PLCL2, CEBPD, GZMK, CD24, FLT3, IGF2R, QPCT, SPN, CRIP1, KLRB1, FHL2, PTAFR, BAG3, TARBP1, SLC25A37, SPAG6, CAMP, FPR2, REPS1, GMPR, TOX, TRIB2, ALDH1A1, SLC15A2, FCGR2A, GRAP2, MMP25, GCA, GRAMD1C, MNDA, HSPA6, TFPI, PIR, ARG1, TSC22D3, PHKA1, NABP1, SLC17A9, CLEC2B, IFIT1, S100P, NRGN, MN1, GIMAP4, HBB, SPOCK2, TMSB15B, G0S2, F2RL1, PXDN, KLF1, AZU1, GADD45B, IL1R2, SPIN1, RNF19A, NRXN2, KIF23, SERPINI2, NAMPT, BEST1, AQP9, CTSG, SCRN1, NAB2, CRHBP, MME, LEF1, LIN7A, PHLDA1, CYTIP, DUSP10, PVRIG, IGFBP2, SERPINE2, TMEM204, FCER1A, TYMS, PLBD1, DUSP3, FGL2, DPYSL3, MYLK, BST1, CXCR4, LAMA5, OLFML2A, SLC18A2, CELF2, APP, GZMB, HAL, OAT, CLEC7A, LTF, ANKRD36B, CCR7, PGLYRP1, CD48, CD44, TGFBRAP1, IL7R, WT1, ATP1B1, CYP1B1, KCNH2, DDO, APOBEC3B, ARAP3, BLVRA, TNFSF10, BASP1, STK38, GPX1, LRIG1, TIAM1, TCL1A, TNF, GBP1, TMEM158, PLXNA1, CBX1, CAPN11, KLRD1, IL3RA, PIK3R1, RASGRP1, FCGRT, TM7SF3, TPM1, TGFBI, IGSF6, PPBP, CR1, ARTN, ADAM19, ZHX2, METTL2A, IL2RB, CD79A, CCNA1, EMP1, CSF2RB, ADGRG3, MYO1B, GNA15, FCMR, ASAP1, TSGA10, NMU, MAPKBP1, ABHD5, WIPI1, BLNK, EPHX2, SMCHD1, TPPP3, CD2, CST7, ITGA7
